Paper: PMC6105712 (part 1 of 7)
Gene lists read by software from the paper's tables and supplementary files (Rummagene). Names were converted to human gene symbols, whatever the organism studied; row order is not kept.

Column: 41598_2018_31102_MOESM3_ESM.xlsx-Venn_Diagram_spe_common_genes-siCBP_SPECIFIC_GENES
Caption: Table S2
Genes (39): CDK8, SUPT4H1, ZNF585B, CNOT6, ALG10B, NIPSNAP2, RFTN1, ZNF267, SLC38A7, GNPDA2, ZNF37A, SLC30A1, PRMT6, VANGL1, KBTBD7, RAB27A, NAP1L3, FAM169A, SESN3, CDC42SE2, TRAK2, B4GALT6, DRAM1, TLR3, MCCC2, QSER1, DHTKD1, TRIM16, SLC49A4, RAB8B, TFB2M, ZNF227, C1RL, ERO1B, EID2B, KLHL5, WDR19, HNMT, ZNF618

Column: 41598_2018_31102_MOESM3_ESM.xlsx-Venn_Diagram_spe_common_genes-Unnamed_2
Caption: Table S2
Genes (207): FAM217B, ARSB, OLFML2B, GJD2, DENND5B, DDO, RSBN1L, QSER1, CTSO, ZNF583, CASTOR2, SYTL3, VWCE, ZNF652, BEX4, MAP3K12, PIK3IP1, CCDC8, CDKN1C, EYA4, CYP1B1, C1S, MMAA, PARP8, WDR19, ZNF227, TUB, ESYT3, PRTFDC1, SLC38A3, EFS, IFI16, N4BP2, WASHC4, CDNF, GLMP, CILK1, NT5M, CPT1A, ZNF736, IL10RB, CDIPT, ZBTB44, GSTA4, SGSM2, SMAD5, NLRP1, FNIP2, POU5F1, CDK8, LZIC, PRKN, ALG10, PTCHD4, KLHL24, GAB1, HMOX1, NEK4, ZNF284, ZNF235, HPS3, DHTKD1, RAB2B, BBS2, ZNF711, ZNF37A, FOXD4, ARLN, SLC16A9, NEIL1, SEPSECS, WLS, ABAT, ZNF383, ZNF224, INSYN2A, ZNF610, RFTN1, VANGL1, DMXL2, BTBD8, NAAA, ZNF483, GPC4, KIF3B, USP16, ATP9A, IRF2, SUPT3H, ZNF549, KIAA1755, MAGEA12, PLAAT4, PODN, DIS3L, NET1, ZNF260, HNRNPA1L2, KIAA0825, ABCA1, PRMT6, MEGF10, TXNDC16, ING4, RALGPS2, PABPC5, ZNF763, PCMTD2, HBP1, SYNE3, NIPSNAP2, RAB27A, ZNF468, TRIM22, IFT70A, ZNF268, MMP19, ZDHHC20, TRPC1, NFIB, LACTB2, PXYLP1, CARF, PCYOX1, ARL4C, NUDT21, EFEMP1, EFHD2, TMEM245, ASPA, IL1R1, LONP2, PCDHB13, SAT1, PCDHB8, PSMB8, EFCAB7, MT1M, STOX1, GRK3, ZNF45, TRIM9, PCMTD1, COIL, SYPL1, BDH2, CCP110, PNMA1, MACROH2A2, DDX3Y, IGIP, LSM11, ATXN3, ZFP90, RPS6KA3, SYT11, TSPYL2, ZNF554, CREBRF, TOGARAM1, SNRPN, ABITRAM, GATM, SAP30L, TXNRD1, ZNF704, PCDHB15, TMEM150C, PHYH, FLT3LG, TP53INP1, TLCD1, ZNF300, HSPA4L, SCPEP1, FNDC3A, PPARA, ZNF283, KAT2B, SLC38A7, ZNF614, MED28, BAZ2B, C2, BOC, ZNF25, LMBRD1, TFB2M, PIK3R1, ADHFE1, CYP4V2, SPMIP4, ZNF83, NAA38, PPIL3, ELOVL3, ERO1B, FAM8A1, KCNMB4, FAM13C, FYCO1, ZNF567, ZNF100, FAM120C, CCNYL1, NMD3, PCDHB14

Column: 41598_2018_31102_MOESM3_ESM.xlsx-Venn_Diagram_spe_common_genes-Unnamed_3
Caption: Table S2
Genes (255): HPRT1, ZNF420, KAT2B, ZNF543, ZCCHC14, KCNH2, ZNF780A, B3GNT9, TFAP4, GASK1B, NUDT6, BMP2K, DENND11, CCP110, ARL4C, ZNF568, BAZ2B, PODN, SLC25A34, PARP8, PMS2, PCED1A, ZNF577, SPATA18, DDX3Y, ZNF383, FLT3LG, TUBGCP3, NUDT21, PMAIP1, KLHL24, EFHD2, GADD45G, CECR2, DHFR2, HDAC4, ZNF658, PIK3C2A, EFEMP1, TTC33, OTOF, IMPA2, PCDHB12, FYCO1, QSER1, ERMARD, DMXL2, NHLRC3, MED28, CLDN12, RAB11FIP1, PPIC, ZNF45, LMOD2, HSPA4L, VAMP4, RPS6KA3, TXNDC16, CTNNA3, UNC119, ATXN3, THRSP, ABAT, TRMT5, TP53INP1, CNIH2, ENTREP1, FDXR, ZNF527, CLEC2B, CCDC144A, ATG10, C3orf38, NAA38, MSH2, ZNF718, GPM6B, HSD11B2, ERI2, MKNK2, GDNF, ZNF468, GRK3, COL14A1, EMC9, ZNF554, GSTT2B, POLL, FAM120C, PNMA1, USP49, SLC16A9, TRPC1, GRAMD1B, PTCHD4, TMOD2, CASTOR2, CRISPLD2, SLC12A7, MINDY2, OLFML2B, CCDC8, ZNF470, INSYN2A, SPX, TCP11L2, RFTN1, BTBD8, SLC38A7, ZNF430, PGM2, PLD6, MPPE1, CREBRF, KY, MCUB, PPARGC1A, CTSO, CPT1A, CHD7, OR10G8, TLR1, RPS6KB1, CBX6, MAPK6, SLC7A8, IL1R1, TMEM87B, MT1X, TFB2M, IGIP, SLC30A1, TSPAN11, ZNF652, IFI16, ST3GAL5, CADPS2, IDNK, DENND5B, LRRCC1, ANKRD26, PRMT6, SERPINB9, SEC31B, ZNF227, NBPF1, C2CD5, FHAD1, C5, SLC38A3, CCNE1, MAP3K12, SECISBP2, PCGF6, MACROH2A2, VANGL1, RALGPS2, CDK8, SP4, CYP27A1, DLG2, NEIL1, MUC20, CYFIP2, CARF, HSPA9, TSPYL2, RAB2B, GJD2, MXRA5, HIP1, ZNF100, PLCXD1, IRAK3, THRA, FBXO22, SLF2, TMX3, DDB2, ZNF614, PCDHB13, DGLUCY, SHPK, KLF9, SPOPL, KBTBD8, KBTBD3, GNAT1, PLCB1, SLC38A6, CDKN2AIP, TOGARAM1, SULF2, CDNF, RNASEH2B, SLC47A2, TUBD1, DDTL, NOTCH1, FAXDC2, PTEN, CASP9, CYP4V2, APOC1, TRO, NFIA, NIPSNAP2, TMEM245, CDKN1C, C1S, ANGEL1, RASD1, DCLRE1A, SLC25A42, FGF11, BEST3, DNAI3, ALG10B, ZNF91, BDH2, PIK3IP1, ZFP90, SLC7A4, SMAD5, PFN2, KCND2, ABCA1, H3-3B, HPS3, VWCE, STOX1, TYMS, IFT56, PROX1, ASPA, IRF2, PHYH, NCOA1, ECM2, BOC, ZNF618, EMP2, ELOVL3, ZNF83, DTNA, ZNF611, NT5M, TRIM9, FAM13C, BEX4, CILK1, FAM216A, PPM1D, JADE2, KLHL15

Column: 41598_2018_31102_MOESM3_ESM.xlsx-Venn_Diagram_spe_common_genes-Unnamed_4
Caption: Table S2
Genes (220): ERFE, UNC119, SPDYE2, HIP1, MMAA, CCDC8, FAM13C, DDX3Y, ENTREP1, TP53INP1, STOX1, PLCB1, MBNL3, MOV10, NBPF14, SMC6, KAT2B, VWCE, SHPK, KLHL15, SMAD5, LRRC37A, ELOVL3, TMOD2, ZNF227, LRRCC1, NHLRC3, HSD17B14, MSH2, KCND2, BEST3, CABP7, GABRE, RASA4B, FGF11, FHAD1, CILK1, ZNF669, INSYN2A, TGFBR1, INSR, PVALB, ANKRD36, SLC7A8, SLF2, QSER1, RFX7, ZNF141, NT5M, TRIB2, CASP9, OTOF, MED28, SPRY1, PRKACG, ECM2, IRX3, TMEM87B, LPAR4, TMEM245, BBS1, ZNF708, TUBD1, ALG10, SECISBP2, CDKN1C, HAUS1, RARRES1, FOXO1, SLC47A2, PDE3A, HNRNPU, TRO, ASPA, MYOZ2, SLC38A6, PXK, RALGPS2, FBXO36, EFHD2, BAZ2B, PIPOX, CHD7, RPS6KA3, DDB2, EPB41L2, PSME1, NUDT6, PAG1, LTB4R2, IFI16, UMPS, FBLN7, SLC25A34, PYCARD, MT1F, RMDN2, THYN1, PIK3C2A, GPM6B, ARL4C, NEU4, GUCY1B1, CPEB3, TAS2R14, STX3, DNAI3, BLCAP, ZNF224, ZFP90, MACROH2A2, FRZB, NEIL1, TYMS, MAP3K12, EDNRA, ZNF45, TFB2M, ST3GAL5, ERAP1, MAP3K1, CCL2, CLDN12, ANKRD16, ANKRD10, CTSO, HSPA9, ZNF527, N4BP3, GJD2, SLC24A3, NBPF11, CDK8, NR1D1, OXER1, H3C7, PPIL3, HPS3, BMP2K, CECR2, TSSK3, PRMT6, CPT1A, MAPK6, COL14A1, SOX4, CADM2, SLC38A3, HSD11B2, ACYP1, MXRA5, MZT2B, HOXA5, CARF, N4BP2, ZNF554, NOTCH1, SVEP1, CSAD, DMXL2, H1-6, NBPF10, IFT70A, TOGARAM1, CDNF, PPIL6, OLFML2B, BOC, CYP27A1, GRPEL2, LYZL2, CDKL5, ZCCHC14, RAD51C, PRTG, TUBGCP3, NBPF12, ZNF567, ASAP1, RAB27A, SLC16A6, PAPPA, KAT2A, CADPS2, THRA, IRF2, ERMARD, WDR19, SLC24A1, TRMT5, ZNF618, SULF2, ZNF559, TCEA3, ZC3H6, CYGB, PLD6, CAD, NUDT14, CDKN2AIP, CDC7, NIPSNAP2, CMBL, B4GALNT3, CCP110, EFEMP1, NBPF9, UBA7, NFIA, GPHRA, TRIB1, C1S, DLG2, ZNF226, GRAMD1B, KITLG, HACD3, HSPA4L, ZNF486, PJVK

Column: 41598_2018_31102_MOESM3_ESM.xlsx-Venn_Diagram_spe_common_genes-Unnamed_5
Caption: Table S2
Genes (52): IPO4, NKIRAS2, CELA2B, RAB40B, TNNT1, HEY1, NFATC3, SEMA7A, NUP133, OLFML2A, BCL2L11, SH3BGRL2, JAG1, TMC7, L1CAM, MSN, COX8A, TUFT1, C1QL4, NSMCE1, YWHAG, SRPRA, GEMIN5, EXOSC6, ADAMTS4, CREBBP, C1orf105, NCS1, DNTTIP1, SSX4, TMEM158, CCDC85A, MTMR3, JAM3, LDB3, MCRIP1, XIRP1, FAM120A, CD276, DPP9, C3orf52, URB1, SLC39A9, GJD4, CARD9, TIMP3, CDK4, SORBS1, TAGLN2, PPP1R27, SLN, CYSLTR1

Column: 41598_2018_31102_MOESM3_ESM.xlsx-Venn_Diagram_spe_common_genes-Unnamed_6
Caption: Table S2
Genes (298): NSMCE1, MYL2, VEGFA, ERLIN1, TSPAN2, HSD3B2, CENPK, NIBAN2, TMC7, SMAP2, SQLE, TIMM8A, MYH9, MTMR3, EXOSC6, RAB40B, CEMIP, MAPKAPK3, H2BC13, KLF2, ATAD5, UAP1L1, SDE2, FASN, AREG, COX8A, ZNF622, CCNB1, LONRF1, NOCT, SRPRA, MYOM2, PYCR1, VPS26A, TCF19, AKNAD1, TPD52L2, ARHGAP23, EIF4EBP1, MYORG, FAM120A, FOXM1, KRT80, C1QL4, DPP9, TIPE3, SDAD1, UNC45B, ATOSB, KIF23, SH3BGRL2, SH3BGR, MCRIP1, NR4A1, NECAP1, SEMA7A, MPV17L2, PRC1, PLA2G15, VAT1, DCK, MINDY1, STK39, XPR1, BLM, C6orf15, CDC20, CEP85, CAV1, HMGCS1, DNASE1L1, TGFB2, AHSA1, PKDCC, CA7, CNIH1, CAVIN2, NRG1, KCTD5, HNRNPA0, NCS1, TNNT1, PLAAT5, VGLL2, ITGA5, IL20RA, ACTN4, ASPM, DUSP5, FTSJ1, VARS1, MSN, ALDH1B1, VAMP3, TP53I11, MMP15, TAF13, TSPAN7, NAV3, LDLR, RETREG3, H2BC3, FAM219A, CCDC186, ZFPL1, INPP5F, TOM1L2, CNTN3, KATNB1, RAB3B, MTHFD2, NKIRAS2, UCP3, SACK1H, DNTTIP1, RAPGEF1, FAM20B, PCDH19, CEP170B, FOXC2, ACAN, HYOU1, BOP1, ANTXR2, GRK2, GEMIN5, PLEC, CCDC85A, CPEB2, PREPL, PEX26, KIF2C, PNPLA3, SYPL2, CREBBP, PCNX3, URB1, PTPRB, PIK3C2B, PSPH, OLFML2A, KIF18A, ZNF280A, ATP8B1, MYH2, KIF20A, RRP12, ACTA1, MAP2K3, MVD, CYP2J2, SNX12, LBH, C1orf105, CD276, KNL1, CTNNBIP1, TIMP3, DHCR24, L1CAM, C3orf52, SERPINB7, HSPB7, CRIP1, SCD, NCKAP5L, SLC22A5, MAPRE3, KIF1C, BEAN1, TMEM97, INTS14, CCDC59, SEL1L3, TCAF2, NRAS, ITPR2, LPCAT4, HMGCR, UBE2M, GINS2, AKAP13, CNDP2, ADGRE2, TRAM2, MAGT1, PPM1E, MSMO1, CDC45, FSTL3, GPC6, SORCS3, ALPL, NUP133, VAC14, ZBED4, MIER2, COX6A2, PADI2, SLC35A4, ITGB3, EHD2, PITPNM3, PDHA1, MYBL2, SYDE1, GDPD5, LSS, SMYD1, PPME1, PLK4, HAS2, NEIL3, DIAPH1, EMP1, TUFT1, SLC9A1, TGFBRAP1, SYNC, IPO4, FLVCR2, CASQ1, SERPINH1, TJP2, AKR7A2, WIPF3, DNAJB1, SORBS1, SCAMP2, ADISSP, SRF, TSPAN14, TTK, NOC3L, ACACA, CDK2AP2, MGLL, ARHGAP29, CRIP2, MFSD2A, XRCC4, YWHAG, TAGLN, MGAT5, PDLIM7, KIF24, ZDHHC16, GLUD1, CEP55, FCGR2B, ARAF, STARD4, COL10A1, ATP6V0E1, SNX11, NXPE2, DENND2C, DUSP14, GTF3C6, E2F1, MAMLD1, PHOSPHO1, SHF, LGALS1, PCLAF, TLN1, INHBE, INSIG1, LPXN, G6PC3, LDB3, PHGDH, OLFM2, CCNB2, CENPF, PNPO, GYS1, KLHL2, SREBF1, CDK1, BAIAP2, TMEM169, HSPB6, SRM, SGO1, DHCR7, CDK4, TAL2, ACLY, MMP2, PDCD1LG2, CSDC2, UBR7, MICA, TMT1B, VEGFC, MON1B, ITPRIP

Column: 41598_2018_31102_MOESM3_ESM.xlsx-Venn_Diagram_spe_common_genes-Unnamed_7
Caption: Table S2
Genes (331): KIF24, SNX11, PSMD5, CDK2AP2, FOLR1, SLC25A1, CASQ1, OPN3, PCLAF, CAVIN3, NCKAP5L, DRP2, RCC1, ATOSB, SGO1, DHCR24, HYOU1, EXOC6, MYL9, CD276, SOD3, LBH, MON1B, ALDH1B1, MICAL1, UPRT, RTL8B, KIF1C, EMP1, TNNT1, SERPINH1, OLFM2, NCS1, UBE2M, SCN3A, CRIM1, SCD, VPS26A, ACSS2, CHML, SLC25A4, SLC61A1, TRAM2, MYO5A, PDRG1, NEIL3, ITGA5, G6PC3, TIMP3, TMEM14A, IGSF8, SNX12, MICB, DUSP14, CCDC85A, DDN, PDCD1LG2, ZWILCH, AREG, GOLIM4, INSIG1, SEMA7A, PLAAT5, GMPR, STIP1, TSPAN2, MMP15, FHL3, BAIAP2, INPP5F, JAM3, DPP9, MSMO1, OIP5, LOXL4, AHSA1, PPIP5K1, CYP4F2, KRT80, SH3BGRL2, ACTA2, CLN6, CEMIP, H2AC21, PLP2, PLIN3, TGFB1I1, MYH9, ACTR1A, GPC6, PLCD1, CPZ, L1CAM, LIPG, PPFIBP1, DSTN, EXOSC6, RRP12, CDC6, CAV1, OR7A5, HMGCS1, ZFPL1, DUSP1, MPV17L2, CAMKK2, MMP2, PRICKLE2, LSS, CNN2, LPCAT3, SRF, SERPINI1, HAPLN3, ACACA, TPD52L1, GALNT17, TJP2, CENPE, ADGRE2, SRM, PKP2, SEL1L3, YWHAG, LONRF1, SORBS2, TSR2, MELK, SMAP2, PLA2G15, PRKD1, RAB40B, SETDB2, LCA5, ZNF106, STARD4, C1orf105, TBC1D4, FAM120A, H2BC13, TAGLN2, MCRIP1, CCNA1, SHF, SLC25A51, PRUNE1, MXRA7, MYORG, CARMIL1, SOCS7, CCNDBP1, MAGT1, SLC35A2, CD36, TESK1, PREPL, FAM20B, DENND2C, LIMS2, PRKCA, TP53I11, CILP, AKAP13, PCNX3, PCDH19, SYNC, FBLN1, FRAS1, FLVCR2, IGFBPL1, CD109, PDLIM7, MIER2, ATP6V0A1, ARHGAP29, MORN4, TMT1B, EXPH5, ATP8B1, NSMCE1, ERLIN1, LNX2, MAPKAPK3, MICAL2, ACLY, CDRT15, NKIRAS2, ATP6V0E1, POP1, PEX26, LGALS1, XKR8, PLCH1, GDPD5, MYL2, TMEM164, PLAAT2, DIAPH2, KCTD5, DUSP5, PCYT2, ACTA1, ARHGEF37, TRIP13, OLFML2A, PPME1, ZDHHC16, MCF2, SRPX2, FDPS, SEMA6C, CCDC190, RNF115, RTL3, ITPRIP, CDCA2, KLHL2, OS9, CELSR1, MMS19, OSTF1, CNN1, CENPU, FERMT2, RABGGTB, TOM1L2, GRK2, MINDY1, NAGA, PPP2R3A, VAMP3, MYD88, AURKB, CRMP1, GEMIN5, AVPI1, MSN, GTF3C6, CDC25C, SQLE, SEMA3C, CDK4, PPP1R17, SORCS3, SLC17A2, TMEM158, CRIP2, SLC35A4, CCDC91, PYCR1, SACK1H, URB1, CDKN3, TSPAN7, XRCC4, ZNF280A, NT5DC2, LDLR, OXSR1, PHGDH, DUSP8, TPD52L2, SEMA3E, TMC7, ITPR2, CACNG1, TSPAN14, POU5F1B, LRRC1, DNTTIP1, PNPLA4, VAT1, ADIRF, PNPO, MGAT5, RETREG3, IPO4, ARAF, GBP6, CNTN3, ARHGAP23, NKAIN1, C1QL4, PABPC4, ANO10, DIAPH1, PTPRB, SAMD5, PLEC, RAPGEF1, NUP133, SYPL2, MAPRE3, CDKN2B, HBEGF, MVD, CREBBP, DPP4, IGF2R, PNPLA3, LPXN, SYDE1, COL12A1, TAGLN, ZBED4, EMP3, TIMM8A, ALPL, DHCR7, MICA, FOXC2, TCAF2, SH3GL1, CA7, EIF5AL1, RNF144B, FRY, ELOVL6, TTK, CCDC186, ELMOD1, NACC2, TNNC2, AGBL1, CACNA1H, RGS4, EHD2, COX8A, CNDP2, TUFT1, RAB9B

Column: 41598_2018_31102_MOESM3_ESM.xlsx-Venn_Diagram_spe_common_genes-Unnamed_8
Caption: Table S2
Genes (290): TNNT1, ANGPTL1, TMC7, ACOT1, JAM3, PPME1, DCLK2, KCTD9, COL12A1, CCDC190, DSTN, NPAS2, ATOSB, HMGCS1, OR2L8, UPRT, MICA, MBD3L2, ATP7B, XRCC4, PCDH19, CHSY3, PEG10, TTC39B, EMP1, CAMKK2, KRT80, PITPNM3, MYH10, MAGT1, PHKA1, CPZ, ADAMTSL5, RTL3, MYH9, C6orf15, DIAPH1, H2AC8, SNX11, CCDC186, TPD52L2, PLA2G15, SORCS3, LPCAT4, INPP5A, CMKLR2, KLHL2, ITPR2, EXPH5, AKAP13, TCAF2, PLEKHA1, VSIR, ARL4A, ADIRF, NPPA, TSPAN2, SLC35A2, NSMCE1, XKR8, TIAM2, LONRF1, MICAL2, LIMS2, H2AC21, TBC1D4, LGALS1, PPIP5K1, GTF3C6, AMOT, TJP2, CCDC91, TUFT1, LRRFIP2, PDLIM7, SLCO4C1, ENO2, PDLIM1, DPYSL4, ITPRIP, PPP2R3A, EPS15, MPV17L2, HCN2, AKAP11, CRMP1, CACNA2D1, IGF2R, CREBBP, TMEM164, CAVIN3, RETREG3, TPRG1, CD24, MAPRE3, KLF8, FAM20B, EFHD1, CYRIA, PYCR1, SLC35F1, SCRG1, SH3BGRL2, SNX7, SCN3A, KPRP, SEL1L3, RASAL2, CDH8, CD55, DPP9, RASGRP3, CCDC85A, SLCO5A1, PLAGL1, VAT1, SYDE1, ARHGAP23, ALPL, TAF13, TAGLN, FRRS1, AOX1, SCD, MINDY1, FBXO16, TPMT, MVD, CSPG4, EMP3, AHNAK2, RNF115, ATP6V0E1, CES4A, GRIK2, LIPG, OR4X1, DUSP14, GDF6, RUBCNL, KCNA10, MYL9, TCAF1, SMAP2, EGF, ARSK, ATP6V0A1, EXOC6, COX8A, PPP3CC, SRPX2, MAP1LC3A, DPP3, OXSR1, LTBP1, GAS2L3, SACK1H, NUTF2, CCNDBP1, CACNG4, PER1, ADGRG1, FRY, TIMP3, TP53I3, MYEF2, SGK1, EHD2, IGFN1, ARHGAP29, PAMR1, TENT5B, HYOU1, EFR3B, GSG1, RBM3, KLHL38, INSIG1, HBEGF, FBXL16, CPD, GPRC5A, JUP, PDLIM5, MYL2, EPB41L4A, TSPAN7, PCED1B, SNX12, LEUTX, MCRIP1, FERMT2, ZNF823, ACTR1A, TIMM8A, BAMBI, KCTD5, CRIM1, LDLR, CHML, OPN3, EPHA4, MFSD6, TRPC4AP, DRP2, FAM89A, MICB, GNLY, MAP3K6, FLVCR2, TM4SF1, CNTN3, CASQ1, GDPD5, SH3GL1, TSPYL5, ANO10, GAB2, PINK1, STARD4, PTPN20, AVPI1, RNF144B, DNER, NCS1, INSIG2, ALDH1B1, GEMIN5, SH3BGR, TOM1L2, NDC80, G6PC3, ARHGEF37, VAMP3, ITGA5, HAPLN3, MYO5A, ST3GAL4, INPP4B, TMEM158, LDAF1, MAPKAPK3, TMEM132A, SLC38A5, NKIRAS2, NPNT, DUSP1, LBH, RPL39L, TDRD1, PREPL, LAPTM4B, MSN, PPFIBP1, AHSA1, RRAS, FAM120A, ANKRD52, TPD52L1, SRM, URB1, GSTT4, PLP2, IFNA1, ZDHHC16, PRAMEF2, ADAMTSL4, AKR7A2, OR10G7, COL11A1, PDHA1, KIF1C, FOLR1, ENPP4, L1CAM, CD276, YWHAG, SPATA31C1, CDK4, FTSJ1, SEMA3E, SERPINH1, IGFBPL1, KIR2DS4, IPO4, NUP133, PGM5, MUC1, TGFB1I1, YIF1B

Column: 41598_2018_31102_MOESM3_ESM.xlsx-Venn_Diagram_spe_common_genes-siP300_SPECIFIC_GENES
Caption: Table S2
Genes (48): IFIT1, KCTD2, ACSF2, ACCS, ERG28, MX2, H2AC1, SCD5, ZNF799, TNFRSF14, SP110, MT1A, IFIH1, CD320, EPSTI1, SAMD9, FAM222B, MED21, TFCP2L1, IFI44, C6orf47, ACOT1, CCL27, HERC6, PAPSS2, EFNA4, GDPD1, SAMHD1, RALGAPA2, STX18, EDNRB, SLC7A11, IFI44L, CEBPE, C9orf72, IFITM1, YIPF6, PARP9, GSR, ZNF738, UBE2V1, ZC3HAV1L, PARM1, DOK4, PRRG4, IFIT3, RAF1, IPO13

Column: 41598_2018_31102_MOESM3_ESM.xlsx-Venn_Diagram_spe_common_genes-Unnamed_10
Caption: Table S2
Genes (320): MVB12A, MGST1, PREX1, PARP15, RNF26, LAYN, EEIG2, IGF2BP2, HYKK, ZNF345, SLC15A3, ZC4H2, ZNF514, SLC35F2, CRACR2A, APOL2, MEGF9, PCCB, DHRS11, IL17RA, KIF21A, FUCA1, PARP12, ANG, SHFL, PLSCR1, ENPP4, ARV1, TMEM160, TRIM21, HCN3, IPO13, ZNF527, LRBA, NAGPA, RIGI, IFITM3, DCLK2, NLGN2, OAS3, SLC2A10, OPN3, ZNF582, KCTD2, TUBB2A, KCTD7, TCFL5, XAF1, NBEA, FMR1, USP54, HERC6, ABRACL, RASA4, CDON, ZMYM3, CREG1, DENND1B, TKT, BST2, NUAK1, SRSF8, LCLAT1, ERG28, STEAP3, FAM171B, SGPL1, NMI, AFTPH, MOV10, SLC39A11, PPIP5K1, GPR135, DDX60, AKR1C2, UBN1, PDE5A, MMD, ZNF154, ARRB1, YIPF6, EPSTI1, TMEM243, ZNF570, THAP10, PIP4K2C, QPRT, CCDC125, ENPP5, LRP11, IFIH1, PARP9, KCND3, MX1, ABHD17C, CNEP1R1, SLC25A23, DNASE2, TEC, EMP1, GAL3ST4, STYK1, DDR1, CDR2, STAT2, ZNF436, SENP1, CDH8, STX6, C17orf100, SYNPO, ZNF32, CYP2R1, BCAT2, MYADM, NABP2, H2AJ, IFT52, NIPSNAP3A, CD2AP, GDAP1, STX18, GULP1, OAS2, PPP1R9A, CRAT, SLC38A4, PCSK1, MAMSTR, SLC35B4, SSX2IP, ZNF219, CACNB3, GDE1, SQOR, VAMP7, RCOR1, ZNF248, INPP4A, SLC22A5, G6PD, OR7A5, KIF16B, RNF144B, EPB41, GNPTAB, PYGM, ZNF883, ATP8B1, OCIAD2, CADM4, RNF213, IFI27, ZNF607, SLC41A2, RBCK1, MX2, LGMN, TMOD3, VGLL3, RAVER2, EVI5, EGFR, ABCC3, FAT4, IFI6, FAM13B, RAB3GAP1, LY6E, EFNA4, ZNF675, CPA4, SP110, ERMAP, BPHL, GSAP, PPL, PLA2R1, TBC1D8B, IFIT3, WFS1, GPRC5A, DNAJC12, RNFT2, ZNF578, TMED10, IGFBPL1, ZNF320, BRWD3, CHML, COQ3, RNF135, PAIP2B, PPIF, ZNF232, NDRG3, CPEB3, USP12, EYA1, MCCC2, IFIT1, NBPF3, ASIC1, RALGAPA2, ARHGEF35, MAP3K3, CA7, GNB4, MYCBP2, SLC7A11, TMEM62, IFITM1, STAT1, ITGBL1, PIEZO2, TRIM16, HGSNAT, MPZL3, ULK2, TMEM178B, UBE2V1, ZDHHC16, NCOA2, CALCRL, OAS1, GRIA1, SPR, MSS51, NEO1, DMXL1, CYBRD1, ACP6, PDP2, PLA2G12A, REEP2, ADRA2A, FRRS1, CD320, AUH, SCN3B, IMPA1, ATL1, PRRG4, VCL, MR1, ZNF808, ACER3, SH3BP4, DPYSL2, FAM168A, COMMD8, FGD6, SKIL, NXPE3, CNRIP1, HCST, FNBP1L, SCN3A, ILRUN, SMIM8, ZNF594, SCN8A, GPR137B, ZXDA, CEMIP2, BBS9, HOMER1, PTPRK, FGF5, GBP1, PLS1, TMED8, ZNF585A, ELF4, SMARCD1, ZNF658, EDNRB, PARD6A, SRXN1, TMEM217, IRF9, AKR1C3, ARHGAP28, CPNE8, SUPT4H1, PAFAH1B3, RHOD, USP18, PALS1, IGFBP7, VPS13A, TSPAN2, CLN3, POLR3G, DISP2, NLK, HTATIP2, FOXN3, ARSK, IGFBP5, IFI44L, IFITM2, SRPK2, GABARAPL1, PRKAG2, GSG1, ADRA1B, USP27X, GBP3, PITPNM2, ZNF630, HS3ST5, CYB5R4, IFI44, SLC16A13, GREB1L, ABL2, KIAA1328, ISG15, SFXN1

Column: 41598_2018_31102_MOESM3_ESM.xlsx-Venn_Diagram_spe_common_genes-Unnamed_11
Caption: Table S2
Genes (507): IGFBPL1, LRRC37B, ABHD18, SLC39A11, SLC35A3, BHMT2, SCN3A, EFR3B, ITPR3, GPAM, ZNF613, CCDC30, PALS1, TEAD2, CLCF1, CYP2R1, SLC22A5, SGPL1, TCFL5, NCOA3, WSCD1, RHOD, LRP11, ZNF184, KIF3C, SCN8A, NAAA, ADAM23, SMIM13, SLC39A6, BBS9, GNPTAB, C6orf47, PPIF, KIAA0930, MBTD1, BLVRB, ZBTB1, CEL, SLC35B4, MYBPHL, ANO8, OSBPL11, GPR135, BPHL, FAM135A, TNRC6A, ARRB1, HTATIP2, FETUB, ZNG1A, ULK2, COMMD7, CAMTA2, CA7, PLD5, CDCA7L, CEP120, AKR1B15, FMR1, EMP1, MR1, SFRP4, DCAF10, HCN3, ABHD5, BIRC3, UBE2V1, CADM4, COG5, N4BP2L1, CLN3, NHERF1, SPATA13, MORN4, FBXW10, HFE, STX18, PARP4, LGMN, PEG10, HACD2, UBN1, SRXN1, CCDC85A, ZNF32, LHX4, ATL1, AKR1C3, CENPO, SH3BP4, SLC41A2, STX6, IMPA1, HERPUD2, DHRS7, SLC7A11, FAM171B, TM7SF3, OAS3, HERC6, ZNF300, GDE1, HSD17B11, ZSWIM4, FIG4, MADD, IFI6, DNAJC24, PGAM1, ZFP69, ARHGAP18, STAT5A, VAMP1, ABHD17C, NBEA, SPR, IGFBP6, CRAT, FAM13B, TST, BST2, RALGDS, GAL3ST4, FBXW2, CASP4, FUCA1, FGFR1, SH2D4A, FAM222B, GBP3, ERAP1, IER3IP1, ZNF25, CYBRD1, RIMBP3B, TMEM116, TRIM16, MINK1, ZNF594, ABCD2, DIRAS3, IFITM1, EDNRB, SOX13, KCND3, IFIH1, PLSCR1, CDADC1, CHKA, ABCC3, RFFL, MCCC2, SLC1A1, CLU, SENP2, STX12, CPVL, DHCR24, B4GALNT1, PCSK6, ATG16L1, ENOX1, NUAK1, SLC17A5, JAK1, C19orf73, HSPA2, FANCF, ZNF560, CTNNBIP1, HSDL1, CCDC125, ME1, LGALSL, IPO13, ZNF793, EEIG2, IL17RA, HNMT, APLF, KIF21A, PDE8A, ADRA1B, HDGFL3, DNAJC12, ATP2B4, SPIN3, LCLAT1, SFMBT2, ACP6, FAT4, ANG, SEC11C, TSPAN12, H3C7, NIPA1, TCN2, ZC4H2, SLC39A3, POU4F1, CELA3A, SOX15, NENF, HSBP1L1, AP5B1, DPYSL3, WIPI2, ENPP5, CPA4, FGF5, ADAMTS20, CROT, CYB5R4, ASIC1, SLC18B1, PARD6A, TRIM45, SCN3B, CPT1C, TRIM52, LACC1, DYM, ZDHHC13, NFKBIE, SLC9A6, CD320, THAP10, FJX1, PIP4K2C, H2BC9, ARHGEF35, FBXW10B, MPZL3, NIPAL3, MAB21L1, ZNF248, SNX24, LRIG3, GALNT5, SMIM8, CAMK2N1, CD2AP, SSX4, TMEM217, ACTR3C, WASF1, TRIM21, NEO1, DDHD2, GSAP, EFR3A, ATP1B1, TTC39C, ZNF461, CDKL4, ATP13A2, DNAJC28, CYB561D1, TNFSF12-TNFSF13, STYK1, FGF2, IDE, STAT1, HKDC1, PHF11, PLCB4, RFK, ABHD6, KCTD7, ATG9B, CEP15, SEMA3E, SLC25A12, FGF1, ANKRD13A, PLA2G12A, ZNF266, MYD88, KIAA0513, TMEM178B, SLC16A4, ANXA3, TBC1D14, PTGES, RWDD3, UBXN2B, TBC1D9, CAMK2G, SORCS2, PPP1R9A, LRATD1, QPRT, DOK4, RCOR1, SBF2, SLC22A23, PITHD1, FOXN3, CAPN2, ING4, FRMD5, CEP126, H3C10, ACYP1, VPS41, FAABTP, SRSF8, CNEP1R1, RIGI, AP1AR, TTLL5, GPR137B, GPRC5A, HYKK, WDR76, FLNB, CISD1, POGLUT2, HGSNAT, TMEM198, H2AJ, EPSTI1, CAVIN2, USP54, MX1, IFIT3, AP3B1, CREBL2, EDN1, LY6E, EPB41, C11orf71, PPIAL4G, LHFPL2, SLC25A23, ZNF329, PAPSS2, EPHA2, ZNF418, STEAP3, OR2J3, ZNF284, SLC48A1, BMAL2, FGD6, HCST, STS, XTBD1, CDO1, NMI, KCTD2, TUBB2A, GLIPR1, LYSMD2, ERAP2, ATP23, AVL9, MOK, ZNF345, TSPAN2, IDH3A, PNPLA3, TMOD3, C6orf15, GPRIN1, PAFAH1B3, MALT1, REEP3, ZNF786, IFITM3, INTS6L, NLK, AP1S1, SLC16A13, MAP3K3, VAMP7, PCSK1, SRI, TLR3, NAA35, PPIP5K1, KANSL1, ZNF699, ENPP4, ZNF774, CDK14, MX2, AHCYL2, LRIG1, PEX6, DNM3, PLS1, ARL17B, DLG5, NFATC3, ANKRD2, NAGPA, SSX2IP, RNFT2, KCNK6, SHANK2, ZDHHC16, OXTR, SPRED1, PSORS1C1, IFI27, IFIT1, HACE1, IRF9, GAREM1, GRK4, ATP6V1A, SPTLC3, TWSG1, MYPOP, PIERCE1, SAMD9, RPL39L, PRRG4, ALG6, TUBG2, PLSCR4, ZDHHC18, CHIC1, TAGAP, USP31, SQOR, MEGF9, NIPSNAP3A, SLC15A3, PPL, ERMAP, MSS51, KIAA1328, C17orf100, ZNF883, SPATA6, ZNF322, MVB12A, CNTD1, INHBB, CFAP20DC, RAB8A, TRANK1, UPF3B, ZNF219, THEM4, IFI44L, ATP8B1, BEND7, PRKAG2, PTPRK, SEMA4F, SAMD5, GNB4, ARPC5, ZNF570, GDAP1, FAM91A1, ZNF578, GCLM, MEX3A, CREG1, DNM1L, DHRS11, DPYSL2, SLC40A1, TM4SF20, IFT52, OAS2, ZNF814, MAP2, XPA, TBC1D8B, RPS6KA6, CPNE8, PATJ, ZNF846, G6PD, MMD, LAYN, SLC36A4, ZXDA, MGST1, ZNF354A, EFNA5, YIPF1, NQO1, CDR2, FAM168A, SLC47A1, PARM1, AFTPH, ERG28, NXPE3, ID2, IL18, P2RX4, PARP12, NDRG3, POLR3G, GLTP, MED21, SLC38A4, CACHD1, STXBP1

Column: 41598_2018_31102_MOESM3_ESM.xlsx-Venn_Diagram_spe_common_genes-Unnamed_12
Caption: Table S2
Genes (691): HSDL1, ZNF782, FLVCR1, DNM3, RNF26, SENP2, LACTB, UPF3B, SLC17A5, APOL1, WIPI2, TSPAN33, COTL1, RALGAPA2, SLC38A4, SPTLC3, FAM180A, ABCC3, OSBPL11, TM7SF3, C11orf71, COQ3, MPZ, ROBO1, SLC47A1, CLU, CAVIN2, PTPRQ, SP110, SLC30A7, KIAA0930, NQO1, CLGN, HFE, PRRG4, BNC2, ZNF32, CLDN15, ZNF705G, PUS7L, ZC3HAV1, STPG1, TXN, ALDH2, FAM222B, ZNF326, DCUN1D4, ADAM23, BPHL, DYNC1I1, KLHL4, LACC1, SFN, PREX1, TENM4, CREG1, SH2D4A, ISG15, EFNA5, STK4, DDHD2, MORN4, ZNF699, AP3B2, RRAD, FAM168A, PCNX2, BEND7, MED21, ZNF354C, DCAF10, GDPD1, TMED8, SQOR, ARRB1, LRIF1, DFFB, DEFB113, SERP2, RELL2, PAIP2B, UBAP1, LPXN, PARP4, RETREG1, GPAM, DIRAS3, EPHA4, TTLL7, NHERF1, ABHD17C, UVRAG, XDH, LY6E, SOX9, ARL17A, FUCA1, PPP1R9A, STARD3NL, SPRED1, LRIG1, ZNF30, ZNF232, SLC35B4, CAMK2G, MIEF1, PTGES, EDNRB, SLC25A27, GCC2, NECAP1, ZNF845, WFS1, ANO4, SLC22A5, DMXL1, GCLC, TNKS2, CDC50A, YIPF1, CDC42EP4, PAQR3, SFMBT2, C3AR1, MR1, PAMR1, IFIT3, ZNF518B, UBXN8, TSPAN12, NIPA1, TBC1D14, NCOA7, TUBG2, CACHD1, GCFC2, OR2M5, CLCF1, SLC2A12, PHACTR1, PLD5, SFRP4, ZNF266, DTD2, CCDC85A, GSG1, IFI44L, IGFBPL1, KIF3C, ACP6, IL15RA, AP1S1, HSD3B7, STS, TNFSF18, CCND3, STX12, GPRC5A, IPO13, ZNF727, VEPH1, PITHD1, RWDD3, HGSNAT, ZNF300, MGLL, INTS6L, RBBP8, MPZL3, ZDHHC18, POMGNT2, USP54, EDN1, DHRS7, PIGB, STYK1, CAPN2, LY96, DIO2, SGK3, MLXIP, MRFAP1L1, GALNT5, ZNF774, ABHD15, MALT1, TRIM2, ZNF429, ZNF560, INHBB, KCTD7, UBE2E3, DEDD2, FMR1, GINM1, TTPAL, PCSK6, ELMOD1, HNMT, RAMAC, NLRP10, CYB5R4, CALCRL, NMI, GCLM, SLC18B1, PCDH9, FLNB, GREB1L, MCTP1, NABP2, HEXD, MAOA, AFTPH, SEMA4F, FJX1, SOX15, COL8A1, ENPP5, SYNPO, SCN2A, PIGM, FGF5, KCTD2, ABCC2, ADSS2, EEIG2, IFIH1, ARHGAP26, CTNNBIP1, LRRC37A3, PPL, IFIT1, KCND3, ERG28, SRGN, SPAST, DOCK5, FAT4, LYRM7, PLEKHM1, GBP1, EPSTI1, SLC15A3, TAGAP, PDP2, ZNG1A, RHOD, TFPI, NDRG3, COG5, CEP126, TMEM178B, CHIC1, FHL2, GPR135, STX6, SLC25A12, ABCA1, RAB8B, SH3D19, OAS2, RAB3B, BMAL2, FAM219A, MYBL1, CEP15, NCOA3, ME1, SBF2, TNFRSF9, RCOR1, RFFL, C6orf15, TNFSF15, PARP9, PLAAT5, COQ2, CASK, AVL9, NFATC3, YKT6, ATP1B1, PARP12, PTPN14, FAM169A, POPDC3, ZNF493, ATP13A2, CISD1, MADD, MOCS2, ABHD5, PTGR1, SLC10A7, L3HYPDH, PACC1, XKR6, KCNMA1, TRIM52, TMEM65, LAYN, NHERF2, PRKCI, PCSK1, HERPUD2, ADRA1B, PISD, TUBB2A, IDE, IGFBP6, SMS, GBP3, GAREM1, OAS1, NAP1L2, SLC2A3, SOX13, XTBD1, VAMP4, NXPE3, FOXN3, STXBP1, LPCAT2, SKIL, THOC3, NOCT, ZNF430, HDGFL3, ZNF658, SEMA3E, SLC9A2, MAP2, SLC9A4, NAGPA, SLC25A17, DHCR24, PAFAH1B3, PPIF, SLC25A23, PARM1, TNRC6A, AKR1B10, DCAF17, SNX16, COBL, SMIM8, MMD, PLCB4, DUSP5, TTC39C, ADM, CPNE8, CD2AP, TCFL5, VPS4B, REEP3, SPTLC1, XAF1, C17orf100, SETBP1, ANKRD13A, UBXN2B, FERMT1, ZNF418, GSAP, GLIS3, CMTM4, KIAA1217, CPA4, MAP3K3, RAB8A, LGALSL, CYP2R1, KIF21A, LIPH, TRANK1, ATP6V1A, LCLAT1, FETUB, APLF, OCIAD2, SLC48A1, HSPA2, MGST1, BBS9, SVBP, STEAP3, MAP3K5, MAB21L1, GNPTAB, ARHGEF35, PARP15, PEX6, HYKK, SMYD3, ARL17B, FRMD5, ZNF630, BLOC1S2, SCPEP1, KRT34, ARHGEF26, HACE1, NBEA, POLR3G, ARPC5, PLA2G12A, ANKFY1, TBCCD1, FOXL1, BHMT2, TCF7L2, ZNF37A, SAMD5, SCAMP5, FBXO21, ZSWIM1, CCDC148, ARRDC3, PNP, H2BC9, GPR137B, HTATIP2, SLC7A11, CHKA, STON2, WWC2, ACTR3C, CREBL2, IER3IP1, XPA, EPB41L4A, TM4SF4, CHIC2, CRHBP, IL31RA, NFKBIE, MSS51, SNX24, NMRAL1, CNEP1R1, ELF4, EFR3B, ZXDA, INPP4A, TMEM116, OAS3, TMEM217, ABCC5, FAABTP, CLDN1, ZSWIM6, MCCC2, GALNT16, UBE2V1, TIGD7, PIERCE1, BAIAP2L1, PARP6, NAA35, CPEB1, GLTP, KRT7, ENTPD4, ACKR3, ZNHIT6, ARRDC4, N4BP2L1, RBBP9, KLF10, NCOA2, FOSL1, OSR1, IRAK1BP1, HKDC1, WSCD1, B4GALNT1, C1orf53, IFITM1, VNN1, MVB12A, MAP9, TMOD3, ZFP36L1, LRP11, PNPLA3, GTF2F2, USP31, ZFP69, EFR3A, TSPAN2, ANKRD28, ENOX1, ULK2, CDK14, HCST, EID2B, ZMYM3, SPOCK1, KCNH2, CELA3A, NMB, FGD6, IL18, STXBP6, ALG6, CCDC125, CRAT, SAMHD1, VPS41, APOL2, OSBPL3, IFI27, SCD5, TXNRD3, SLC41A2, LRRC8B, PLSCR1, SRI, TGFBR2, SCN3B, RNF213, ENPP4, EVI5, UCHL1, SCN8A, AKR1B15, GPRIN1, ELOVL5, SYT11, PLBD2, SLC31A2, HIBCH, ZNF462, FGF1, LHFPL2, SLC22A23, ZNF219, ITPR3, CYP26B1, SH3BGRL2, OXTR, FAS, SH3BP4, BST2, ATP8B1, EPN2, VAMP7, RIGI, SRXN1, IL15, NIPAL3, CDK7, GXYLT2, LBR, NLK, MID1, RAB27B, PIP4P2, STAT1, FGL2, KIAA1143, ANG, MOCOS, TTLL5, ATG9B, MAPK8IP1, ATL1, ARHGAP18, LYSMD2, TBC1D8B, IFT52, NUAK1, RPP40, FBXW10B, OGFRL1, ZNF117, HMGN5, EPHA2, LRATD1, C1QTNF1, TRIM21, TBC1D9, GDAP1, VAMP1, TMPRSS7, PLAAT4, DPYSL2, PIP4K2C, SMIM13, MACIR, EPB41, TRAM1, PEG10, CLIC2, ABHD18, TIPE1, AOX1, CADM4, ESYT3, CLTC, PPP2R2B, KIAA0513, ADAM9, UHMK1, RNFT2, G6PD, SLC39A8, TCN2, HERC6, ERAP2, ZNF594, H2BC11, MEGF9, FAM111A, FIG4, CLIP3, ZNF582, PTX3, TM2D2, PLS1, PALS1, IGK, WASF1, PAPSS2, MTFR1, REEP2, MT2A, ZFP37, CDR2, ZNF883, LRRC37B, H2AJ, SMOX, ZNF23, SRSF8, CEP290, PDCD1LG2, WDR76, MX1, ADAM12, FGFR1, FAM13B, FAM171B, KBTBD8, SMURF2, PCYT1A, H3C10, PDE6D, RAPGEF2, HSD17B11, MOXD1, LRRC4, STX18, LSM11, RALGDS, ATP2B4, FAM91A1, AKR1C2, MAN2B1, GDE1, PDE8A, ZC4H2, UBN1, SLC16A13, ATP23, TMEM171, RPS6KA6, CYB5D2, B3GALT6, NENF, CD83, ESM1, RETSAT, SEC11C, KLC1, TMEM243, ZNF329, ASIC1, IMPA1, GLA, ANXA3, PDE5A, CDCA7L, KIAA0319, SH3RF1, GABARAPL1, BLVRB, DAAM2, COMMD8

Column: 41598_2018_31102_MOESM3_ESM.xlsx-Venn_Diagram_spe_common_genes-Unnamed_13
Caption: Table S2
Genes (88): AHR, SAMTOR, PAQR5, PANX1, BMP2, PRKCA, C1QL3, EGR1, MAPRE1, CTR9, ACSL4, CCBE1, NLN, CEP20, C6orf120, RAP1B, SNAPC3, CLINT1, SGCG, NAPG, RB1, PBDC1, ARHGAP29, YRDC, LRRN4CL, DCBLD2, PI4K2A, FGF7, EIF4EBP2, UBE2N, FLRT3, PABPC1, EFHD2, EDNRA, IQCK, NDP, CKAP4, ARHGAP31, PLEKHA2, THSD1, GMFB, MIDN, UBE2W, LZTS1, H2BC15, SCN5A, ADAMTS5, PM20D2, SLC1A3, BNC1, RRP1B, STYX, TXLNB, EIF5A2, UTP15, MCTS2, TEX2, PSMA3, ALKBH1, ATXN7L3B, FZD6, AGK, CYLD, CEMIP, MET, TSR1, DUSP3, VTA1, CEACAM19, CLCN4, USP14, GPKOW, IL6ST, AXL, IPMK, EP300, ZNF639, CARNMT1, EN2, TNFAIP6, CD24, PCLAF, HS2ST1, GPR107, CEP128, PDIA3, CCND2, NEGR1

Column: 41598_2018_31102_MOESM3_ESM.xlsx-Venn_Diagram_spe_common_genes-Unnamed_14
Caption: Table S2
Genes (263): HJV, PI4K2A, TAF9B, PCNA, KIF2A, SLC30A9, PRKAG3, ZNF639, RPL22L1, TIMM50, DGKI, NEGR1, NAPG, RGS2, FCER1G, KCNJ2, ADIPOR1, PDIA4, HS2ST1, USP14, AHR, SCN4A, PHF2, IQCK, FRMD4B, PBDC1, FKBP4, SPOPL, TGM2, SH2B3, ZNF451, GPCPD1, HAS1, MYF6, TBX15, GPKOW, DUSP3, TXLNB, SLC38A1, CHRNG, UBE2W, CAPN3, RB1, RCC2, CASZ1, MSH5, SEC63, BCLAF1, SLN, MEF2D, TOR1AIP2, MAPKAPK5, NDUFS4, PAN2, ARB2A, KLHL31, CLINT1, NT5E, HSPB8, CNPY1, SCN5A, CCBE1, ATAD3A, MID1IP1, SLC33A1, ICE2, METTL1, PYROXD1, ABI3BP, TUSC2, EP300, ANP32E, STAM2, CKAP4, CERS6, KRT82, SNX6, CARNS1, FAM227B, FANCI, PTGS1, RRAD, WNT5A, TSR1, ENOX2, RFC3, RAP2A, MAP3K20, CFAP97, NREP, WSB2, PTAR1, DPY19L3, LIFR, SLBP, HEMK2, ENC1, GOLPH3, MOB1B, USP40, EDNRA, ENAH, ZNF532, GRSF1, KDM7A, NGFR, PRR13, PSMA3, MYOZ2, RRM2, OLFML3, MAPRE1, TOMM40, UTP15, SUCO, CARNMT1, HMBS, UBALD2, DCBLD2, COLEC12, ZNF610, DNAJC10, RRP1B, CD46, AMZ2, SAMTOR, APOOL, PPTC7, PAICS, SNAPC3, RPN2, MME, TAB3, METTL4, H3C1, WDR45B, ABCC9, CMTM6, ENOPH1, LZTS1, CHST3, SHLD2, VLDLR, ZNF664, STYX, METTL23, ZFAND3, NLN, JPT1, PURB, RHOB, CDK12, DCLK1, CPLX1, PRKCQ, EIF5A2, MYH8, ZBTB10, C6orf120, PANX1, E2F7, NID1, BNC1, POMK, NPTX2, CEACAM19, RLIM, MYOM3, TAMALIN, VCAM1, AIF1L, SGCG, TEX2, ZNF592, TP53INP1, TNC, MGAT4B, BIN3, SMIM15, ASF1B, SAR1B, DYNLL2, CYLD, TBC1D15, PLAU, ATAD2, SUGT1, C17orf58, BAZ1A, PRKAA2, PKP1, CCND2, PHF10, RAD54L, TBP, CEP20, SHD, MTX3, CCNK, FILIP1, FMNL1, SVIL, HIPK3, MCAM, IGK, ACSL4, GPR107, EIF4EBP2, SMIM5, KNSTRN, AGK, USP38, DUSP10, IKZF5, MGAT4A, NUFIP2, POLR2C, NFIL3, FZD6, IRAK1, H3-3A, VCF1, ACTR3, ATXN7L3B, CD24, METTL8, THSD1, PPP1R12B, NUCKS1, LDHA, COQ10B, CSTF3, CCNC, LRRC58, BTBD6, YRDC, WARS1, MIDN, GJD4, BRD10, KCTD12, AXL, YES1, ELK3, IFFO1, TACC1, HJURP, NOP14, EXOC2, AHNAK2, OMA1, ODC1, RBBP5, PM20D2, TAF5L, ZDBF2, GLB1L, E2F8, SERPINE1, VTA1, ARL4D, GNA13, EN2
